Paper: PMC5559737
Gene lists read by software from the paper's tables and supplementary files (Rummagene). Names were converted to human gene symbols, whatever the organism studied; row order is not kept.

Column: v1.xml-Table_2-ProteinName
Genes (61): ZHX3, ZMYM3, BACH1, GZF1, CRX, RFXAP, FOXK1, SALL2, E2F6, HOMEZ, DIDO1, GATAD2B, ZNF710, ZFHX2, ZNF22, PBX3, ZNF28, TGIF1, TFCP2, ZHX2, ZBTB4, KLF3, RXRA, FOXA1, KLF2, CERS4, RFX4, ZFHX3, DLX6, MEIS1, RREB1, HOXA5, ZBTB44, GATA3, ZBTB40, PBX1, ZHX1, RBPJ, RFX5, NPAS2, FEZF2, DLX1, DLX5, SUB1, GATAD2A, SMAD4, PMS1, FOXK2, KLF10, KLF4, E2F3, HOXB8, ZFHX4, ZFP57, ZBTB9, GATA4, HOXA9, ARNT2, FOXC1, HOXB9, KLF5
